Gene lists read by software from the paper's tables and supplementary files (Rummagene). Names were converted to human gene symbols, whatever the organism studied; row order is not kept.

Genes (7): DISP3 DNAI4 FLNB MARK1 SHC2 TES ZC3HAV1
Column: main.nxml--Gene
Caption: any gene, either individually or on aggregate (all burden tests with p > 0.05; **Table 2**)  Burden associations among interferon signaling genespLoF, MAF < 0.1%IFNAR2IKBKGbIRF3IRF7IRF9STAT1STAT2TBK1TICAM1TLR3TRAF3UNC93B1all autosomal genespLoF and missense predicted deleterious, MAF < 0.1%

Genes (11): IFNAR2 IRF3 IRF7 IRF9 STAT1 STAT2 TBK1 TICAM1 TLR3 TRAF3 UNC93B1
Column: main.nxml--Variants_included_in_burden_test

Genes (168): ABO ADAMTSL2 ANGPTL6 AP1M2 APOBEC2 ARL17B ARRDC5 BAX C19orf73 CA11 CACFD1 CCR1 CDC37 CDKN2D CEL CEP97 CFAP73 CGB1 CGB3 CGB5 CHAF1A CLK2 COL5A3 CRHR1 CSRNP3 CXCR6 CYTH2 DCST2 DDX54 DKKL1 DLX3 DLX4 DNM2 DPM3 DRC10 EBI3 EFNA1 ENTREP3 EPCIP FAM163B FDPS FDX2 FEM1A FER1L6 FGF21 FOXP4 FSD1 FUT1 FUT2 GART GBA1 GBGT1 GRWD1 GTF3C5 GYS1 HCN3 HSD17B14 ICAM3 ICAM4 IFNAR2 ILF3 IMPG2 KANSL1 KAT7 KCNA7 KCNN3 KDM4B KRTCAP2 LARS2 LHB LIMD1 LIN7B LMTK3 LRRC37A LRRC37A2 MAMSTR MAPT MED20 MED22 MPND MRPL4 MTSS1 MUC1 MYMK NDUFB9 NFKBIZ NFYA NSF NTF4 NTN5 NUCB1 NXPE3 NXPH3 OARD1 OAS1 OAS2 OLFM2 OLIG1 PBXIP1 PGC PHB1 PIN1 PLBD2 PLEKHA4 PLIN4 PLIN5 PMVK PPFIA3 PPP1R15A PYGO2 RALGDS RASAL1 RASIP1 RAVER1 RDH8 REXO4 RITA1 RNF139 RPH3A RPL18 RUSC1 S1PR2 S1PR5 SACM1L SAMD14 SCN9A SDS SH3GL1 SHD SHFL SLC35B1 SLC44A2 SLC6A16 SLC6A20 SLC8B1 SON SPACA9 SPHK2 SPOP SPPL2C STAP2 STKLD1 SURF1 SURF2 SURF4 SURF6 TAC4 THBS3 TICAM1 TMEM65 TMEM92 TMIGD2 TPCN1 TREM1 TREML2 TREML4 TRIO TRMT10C TRPM4 TSC1 TTC21B TULP2 TYK2 VAV2 XCR1 XYLT2 YY1AP1 ZBTB11
Column: mmc2.xlsx-Table_S6-Unnamed_1
Caption: [UKB] across five continental ancestries (African, Admixed American, European, East Asian, and South Asian; **Table S1**)  Table S1. Tables S1–S8

Genes (13): IFNAR1 IFNAR2 IKBKG IRF3 IRF7 IRF9 STAT1 STAT2 TBK1 TICAM1 TLR3 TRAF3 UNC93B1
Column: mmc2.xlsx-Table_S7-Unnamed_1
Caption: [UKB] across five continental ancestries (African, Admixed American, European, East Asian, and South Asian; **Table S1**)  Table S1. Tables S1–S8

Genes (16): C5 CCR5 IFNGR1 IFNL1 IFNL3 IL17A IL17RA IL17RC IL1A IL1B IL1RAP IL23A IL23R IL4R IL6 JAK1
Column: mmc2.xlsx-Table_S8-Unnamed_1
Caption: [UKB] across five continental ancestries (African, Admixed American, European, East Asian, and South Asian; **Table S1**)  Table S1. Tables S1–S8

Paper: PMC8173480
